Paper: PMC10841677
Source: Rummagene, which extracts columns of genes from supplementary tables. Genes are given as human symbols even where the study used another organism, and not in the table's order.

Column: v319.xml-Table_1-NK_cell_source
Genes (14): CD19, CD22, CD274, CD33, CD5, CD7, CD70, CLDN6, DLL3, ERBB2, FOLH1, MUC1, ROBO1, TNFRSF17
